Gene lists read by software from the paper's tables and supplementary files (Rummagene). Names were converted to human gene symbols, whatever the organism studied; row order is not kept.

Genes (7): ATP5PF F2 F3 F5 F7 F8 F9
Column: materials-15-05992.nxml--Formulation_Code
Caption: excipient. The hardness, friability, and disintegration time of the formulated tablets are presented in **Table 3**  Tablet hardness, friability, and disintegration timeF1F2F3F4F5F6F7F8F9

Paper: PMC9457090
